Paper: PMC11896630
Source: Rummagene, which extracts columns of genes from supplementary tables. Genes are given as human symbols even where the study used another organism, and not in the table's order.

Column: v1.xml-Table_1-RBP
Genes (27): ADAR, CEBPA, DDX3X, DGCR8, FXR1, LRPPRC, MBNL1, MBNL2, NONO, PCBP1, PTBP1, PTBP2, PUF60, QKI, RBFOX1, RBFOX2, RBM10, RBM15, RBM20, RBM24, RBM8A, RBPMS2, RPS15A, RPS17, RPS26, SRSF1, SRSF10
